Paper: PMC5669919
Source: Rummagene, which extracts columns of genes from supplementary tables. Genes are given as human symbols even where the study used another organism, and not in the table's order.

Column: oncotarget-08-82674.nxml--Official_gene_symbol
Caption: and asthmatic bronchial epithelial cells (Figure 1). In the GE microarray analysis, we found **2**  Genes selected by intersection between GE array candidates and microRNA putative targetsFGF2IRAK3LOXMDGA1MEF2CNAIPTFPITP53I11NEURL1
Genes (9): FGF2, IRAK3, LOX, MDGA1, MEF2C, NAIP, NEURL1, TFPI, TP53I11
